Gene lists read by software from the paper's tables and supplementary files (Rummagene). Names were converted to human gene symbols, whatever the organism studied; row order is not kept.

Genes (158): ACER2, ACOX1, ADA, AQP7, ARSG, B4GALT6, BNIP5, BORCS6, BRCA2, BTBD1, CA4, CALM1, CAMK2N1, CCL11, CD209, CDH24, CDKN2B, CEP350, CGAS, CHD1L, CIITA, CLDN23, CLN8, CNTN4, COG5, COL17A1, CREBZF, CRYBG2, CTIF, CTR9, CYGB, DAPP1, DDAH2, DEF6, DHX29, DRC9, DUSP10, EDN2, EEPD1, EIF2S1, ENTPD5, ETNK1, FADS2, FAR1, FECH, FXR1, GBP4, GEMIN4, GJB3, GK, GLE1, GNL1, GPD1L, GPX2, GRAMD4, GTSE1, GUCA2B, HIF1AN, HLA-DMA, HOOK3, HPGD, HSD17B1, HUNK, ID3, IDH2, IFIT2, IFT46, IGSF3, IL15RA, IQANK1, JOSD1, KCNE3, KLHL21, KLHL3, KRT20, KYNU, LAMTOR3, LCMT2, LGALS9C, LIPG, LIPH, LTB4R, MALL, MAP2K7, MAP3K6, MEP1A, MGLL, MIOS, MMP23B, MOCS1, MSRA, NACC2, NBPF20, NEURL2, NKD1, NMI, NOX1, NTRK3, NUP205, OLFM4, PANK3, PATZ1, PAX8, PDE4A, PDE7B, PDK4, PIMREG, PKP4, POLA2, POLQ, POLR2D, PPM1A, PRAP1, PRR15, PSMB9, QTGAL, RASAL1, RBBP8, RFWD3, RHOU, RHPN1, RIMS3, RNF152, RPP38, RPUSD1, RXRB, SCAMP5, SCD, SCFD2, SDCBP2, SETDB2, SH3PXD2B, SLAMF8, SLC20A1, SLC9A3, SOWAHA, STARD9, STEEP1, STK4, TESMIN, TINCR, TLCD3A, TMEM120B, TMEM167A, TRAF6, TRIP10, TRO, TTC8, UNC5CL, URI1, USP2, UST, ZNF268, ZNF451, ZNF527, ZNF585B, ZNF765, ZNF93
Column: mmc2.xlsx-Sheet1-Supplementary_table_2_Collagenous_colitis-specific_dysregulated_genes

Genes (160): ACER2, ACOX1, ADA, AQP7, ARSG, B4GALT6, BNIP5, BORCS6, BRCA2, BTBD1, CA4, CALM1, CAMK2N1, CCL11, CD209, CDH24, CDKN2B, CEP350, CGAS, CHD1L, CIITA, CLDN23, CLN8, CNTN4, COG5, COL17A1, CREBZF, CRYBG2, CTIF, CTR9, CYGB, DAPP1, DDAH2, DEF6, DHX29, DRC9, DUSP10, EDN2, EEPD1, EIF2S1, ENTPD5, ETNK1, FADS2, FAR1, FECH, FXR1, GBP4, GEMIN4, GJB3, GK, GLE1, GNL1, GPD1L, GPX2, GRAMD4, GTSE1, GUCA2B, HIF1AN, HLA-DMA, HOOK3, HPGD, HSD17B1, HUNK, ID3, IDH2, IFIT2, IFT46, IGSF3, IL15RA, IQANK1, JOSD1, KCNE3, KLHL21, KLHL3, KRT20, KYNU, LAMTOR3, LCMT2, LGALS9C, LIPG, LIPH, LTB4R, MALL, MAP2K7, MAP3K6, MEP1A, MGLL, MIOS, MMP23B, MOCS1, MSRA, MT-ATP8, MT-ND3, NACC2, NBPF20, NEURL2, NKD1, NMI, NOX1, NTRK3, NUP205, OLFM4, PANK3, PATZ1, PAX8, PDE4A, PDE7B, PDK4, PIMREG, PKP4, POLA2, POLQ, POLR2D, PPM1A, PRAP1, PRR15, PSMB9, QTGAL, RASAL1, RBBP8, RFWD3, RHOU, RHPN1, RIMS3, RNF152, RPP38, RPUSD1, RXRB, SCAMP5, SCD, SCFD2, SDCBP2, SETDB2, SH3PXD2B, SLAMF8, SLC20A1, SLC9A3, SOWAHA, STARD9, STEEP1, STK4, TESMIN, TINCR, TLCD3A, TMEM120B, TMEM167A, TRAF6, TRIP10, TRO, TTC8, UNC5CL, URI1, USP2, UST, ZNF268, ZNF451, ZNF527, ZNF585B, ZNF765, ZNF93
Column: mmc2.xlsx-Sheet1-Unnamed_1

Genes (18): ADAMTS2, B3GNT8, CTR9, CXCL9, DENND4A, DUOX2, IRS1, ITGAL, JOSD1, LATS2, MEGF8, NIPSNAP3A, PAX5, PKNOX1, PLA2G2A, POLQ, STARD8, URI1
Column: mmc6.xlsx-Sheet1-Supplementary_table_6_Sequence_of_the_primer_pairs_used_for_quantitative_PCR

Genes (39): ABCB4, ABCC4, ABCG2, ABHD2, ACP5, ADRM1, AGR2, AGRN, AIF1, AKT3, ALOX5AP, ALPL, ANP32B, APBA2, APOE, AQP3, B3GAT1, BRINP2, CCL1, CCL3L1, CHGB, DEFA5, DHRS3, DUSP4, EEF1G, GSTA5, LEPR, MARCKSL1, MNDA, MT-ATP6, MYOM3, NBL1, OTUD3, PLEKHG5, RPS27, RSPO1, S100A10, S1PR5, TMIGD1
Column: mmc5.xlsx-Sheet1-Unnamed_4

Genes (38): ACACB, ADCYAP1, ADM, AHSA1, APOL3, AQP9, ASF1A, ATF7IP, ATG7, BACH2, BLVRB, BST1, CD72, CXCR5, DEFA6, EBI3, FABP6, FBXO2, FCGBP, FOXJ1, G0S2, GFRA3, GSTM5, ID3, IRAG2, JUN, LEPR, NBL1, OLFML2B, RBP2, S100A10, S100A6, SLC16A1, SYT6, TNFRSF25, UAP1, VWA1, ZFP69
Column: mmc5.xlsx-Sheet1-Unnamed_5

Genes (40): ABTB2, APOA4, ATF2, ATM, BCAT1, BCL11A, BCL2A1, BTN3A2, C1GALT1C1, CALB2, CARD9, CCK, CCR2, CD93, CLEC5A, CTSW, F3, GJB5, GTF3C1, HCK, HPCA, IDO1, JUN, LDLRAD4, LMNA, LPCAT4, LUZP2, MT-CO3, NTNG1, PLAU, PLCH2, PLPP3, RGCC, RNASE1, S100A10, SLC51B, SWT1, TFF3, TRMO, UAP1
Column: mmc5.xlsx-Sheet1-Unnamed_6

Genes (39): ADAM12, ADAMTS4, AVIL, BATF, BCL2A1, BLK, C1orf54, CASP8, CAT, CCL7, CCT6B, CD1A, CDK5R1, CEACAM3, CEACAM8, CLCA1, CLPS, DDX17, DRAXIN, DUSP2, FAM43B, FMO1, FOXP3, GZMB, HMGCS2, JAML, KCNC4, LAMP3, LSP1, MADD, MT-CYB, NUPR1, PDE4B, RBP4, REG3A, SERPINH1, SLC16A12, SLC51A, VWA5B2
Column: mmc5.xlsx-Sheet1-Unnamed_7

Genes (39): BAG3, BLNK, BORA, C1QTNF6, CARD8, CCR3, CD163, CD1B, CD248, CD37, CD55, CDC14A, CHGB, CMA1, COL4A1, CREB3L3, CREB5, ECM1, EPHA8, EWSR1, GNLY, GUCA2B, IFITM3, IL21R, ITGA4, JUN, LRRN4CL, MEP1A, MPPED2, NEUROD1, NRP1, OAS3, PLD5, PTPRU, RGS13, RGS16, TSPAN15, VAV3, ZG16
Column: mmc5.xlsx-Sheet1-Unnamed_8

Genes (37): ANO1, ANXA2, BTG2, CCL18, CCR9, CD1C, CD28, CD3D, CD68, CEP68, CHI3L2, CLC, CPA3, CRISPLD2, CYP3A7, FAM131A, FAM151A, FEV, FLI1, FMO2, GFRA1, GZMA, HTR7, IER5, IGSF8, KIR2DL3, L1CAM, LTC4S, MPPED1, MSLN, NID1, OPRD1, PNLIPRP2, RNASE4, TENM4, TPSG1, VCAM1
Column: mmc5.xlsx-Sheet1-Unnamed_9

Genes (39): APLP1, C11orf96, CBLN1, CD19, CD1E, CD209, CD248, CD3E, CD84, CSF3R, CSRP2, CTSG, CXCL12, CXCL13, CYSLTR2, DDX50, FBN1, FOS, GDPD5, GZMH, IFT38, ITLN1, KCNJ9, KIR2DS1, LIPA, MLLT11, MS4A10, MSLN, MUC2, MUC3B, NAALADL1, NTRK1, OR51E2, SPON1, TCERG1L, TRPM5, TUBA1A, TXNIP, UBA52
Column: mmc5.xlsx-Sheet1-Unnamed_10

Genes (39): ACE, ACOT1, ADGRE1, ADM, CADM3, CD33, CD34, CD3G, CD72, CH25H, CHI3L1, CREBZF, CRIP1, CTSH, CXCL12, CYP4F3, DCLK1, ELANE, FAM111A, GALNT12, GFRA1, GRID1, HEY1, HSPA8, KIR2DS2, KLRB1, LRP1, LTK, LYZ, MFAP5, PADI2, PKNOX2, SCGN, SLC34A2, SLC3A2, SWT1, TPT1, TRAPPC9, UNC5B
Column: mmc5.xlsx-Sheet1-Unnamed_11

Genes (38): ADD3, ALDH1A1, ATOH1, BAG3, CD36, CD69, CHIT1, CLEC10A, COCH, COL4A2, CXCL12, CYLD, DYSF, EMP1, EPN2, FRYL, GATA2, H4C12, HSP90AA1, IGFBP6, KCNK2, KIR2DS5, KLRD1, KRT18, LRRC42, MEFV, NEUROG3, NRTN, PCSK6, PEA15, PLA2G6, PLB1, PTGS2, RASSF2, RBFOX1, SLC43A3, SPIB, USH1C
Column: mmc5.xlsx-Sheet1-Unnamed_12

Genes (38): ALDH1A2, C1R, CD8A, CDK5, CLEC5A, CR2, CSF1R, CTSC, DOCK9, EEF1B2, FCAR, FYB1, GALC, GAS6, GDF10, GOLGA8A, GPC6, HDC, ICA1, IGFBP6, ISLR, ITGBL1, KIF26B, KIR3DL1, KLRF1, MARCO, MKX, NCDN, NFATC4, NFKBIA, NUDT4, RAB20, RDH16, REP15, RESP18, RPS6KL1, RRAD, TPPP3
Column: mmc5.xlsx-Sheet1-Unnamed_13

Genes (36): ADGRD1, ADRA2A, BIRC3, CETN3, COL8A2, CTNS, DCN, DNAJA4, DPEP1, DTNB, FCGR3B, HAS1, HLA-A, HMGCS2, HPGD, ICOS, IL10RB, KCNK5, KIR3DL2, KLRK1, KRT8, LRIG3, MFGE8, MMP12, OAF, PRMT6, PRSS23, PTGDR2, PTPN6, S100A6, SIPA1L2, SOX8, SSTR1, TP53I11, WDR89, XCL1
Column: mmc5.xlsx-Sheet1-Unnamed_14

Genes (36): ABCC9, BEX1, BIRC2, COLEC12, CSE1L, ELAPOR1, F13A1, FCRL2, FOXP1, GPC5, GRIP1, HES1, HPGDS, HSD17B6, HSPA8, IGFBP6, ITM2A, KCNC1, KIR3DL3, KLRF1, MATK, MFAP5, MGP, MNDA, NFKBIA, NKG7, PDIA5, PMP22, S100A10, SLC16A12, TBC1D5, TGFBR2, TNFRSF4, TUBA1A, UBC, VIT
Column: mmc5.xlsx-Sheet1-Unnamed_15

Genes (37): ABCC8, ARNT2, AXL, CTSK, FABP4, FBN1, FPR1, FYB1, GDA, GEMIN6, GLDC, H1-2, HK2, HSP90AA1, HSPH1, IGF1, KANK4, KIR3DS1, KIT, KLK3, LGALS1, LGALS3, LRBA, MAF, MDGA2, MRC1, NR4A1, P2RY6, PDGFA, RORA, RPH3AL, SNRNP25, SPON2, TBCD, TNFRSF11B, UBC, XPNPEP2
Column: mmc5.xlsx-Sheet1-Unnamed_16

Genes (36): ADAMTS5, APOC3, AVPI1, BTF3, CXCL5, DNAJB1, FAM13C, FBLN2, FPR2, FZD2, GNG7, GNLY, HNRNPH1, HRH4, HS6ST3, HSPH1, LUM, MAGEH1, MAPK7, MS4A6A, MUC17, NAP1L4, P2RY14, PARVA, PLA2G10, PLA2G4E, PROCR, RUNX3, SBSN, SCG5, SH2D7, SPON2, TF, TNFAIP2, TNFSF11, TRA
Column: mmc5.xlsx-Sheet1-Unnamed_17

Genes (37): ACKR3, ANXA5, CCL2, CD101, CD9, CSTF2T, CYBB, DCLK1, EFHD1, EZR, G0S2, GPD1, GPT2, GSTT1, HLA-DOB, HMOX1, HSPA2, HSPH1, HTR2A, INPP4B, KLHL7, LGALS7, LY6G6F, MAOB, MRTFB, MT2A, NEU1, NUP107, PCSK1, PELO, PMEPA1, SERPINF1, SIGIRR, SORD, SPDEF, SYT10, XYLT1
Column: mmc5.xlsx-Sheet1-Unnamed_18

Genes (33): AXL, C3, CALCB, CCL7, CUX2, DNASE2B, EFEMP1, FABP1, GUCA1A, GZMA, HLA-DQA1, HSP90AA1, IL5RA, ISL1, KCNJ5, KCNK10, KCTD12, KLF12, KRT80, LGALS7B, LRRC26, LTBP4, MLPH, MYO6, PHF10, PHGR1, PHLDA1, PLEK, PRNP, SPIB, TFPI, TMEM132C, TMEM45A
Column: mmc5.xlsx-Sheet1-Unnamed_19

Genes (33): BACE2, BEX4, C19orf33, CIT, CTSH, DPEP1, EFEMP1, EMP1, GAS7, GOLIM4, GZMH, HAS1, HPSE, HS3ST2, ICAM1, IGFBP5, KBTBD11, LAMC1, MAFF, MAGED1, MPO, MYO7A, NCKAP1L, POU2AF2, PPP2R5C, PRSS23, SERPINF1, SLC5A1, SON, TCF7L2, VEGFC, ZBTB16, ZNF521
Column: mmc5.xlsx-Sheet1-Unnamed_20

Genes (30): ANGPTL4, ANO4, BCAS1, BEX2, C1QTNF7, CEND1, F2RL2, FABP5, FDX1, GZMK, HAS1, HES1, HMOX1, HPGDS, IER2, KCNH2, LCORL, LGALS1, LMAN2L, MAP3K1, MME, MS4A2, PASK, PTGER2, PTGIR, QPCT, RPA1, SMPD3, SPOCK1, TNFAIP6
Column: mmc5.xlsx-Sheet1-Unnamed_21

Genes (31): CCL2, CCL20, CELF3, CNTN3, COL3A1, COX7A1, CRABP1, CSF2RB, CUBN, CXCL10, CXCR2, DES, ENTREP2, FGFBP1, FN1, FSTL1, GAS6, IGFBP5, IL2RB, KMT2A, LMNB1, LTBP4, MMP12, NR0B1, PDCD1, ROM1, SEC24C, SLC12A8, ST8SIA4, TSHZ2, TUBA1A
Column: mmc5.xlsx-Sheet1-Unnamed_22

Genes (31): BSPRY, CALB2, CD81, CYGB, DNAJB1, DSC3, FXYD3, GALNTL6, GM2A, HEG1, KCNJ15, LCK, LCT, MMP17, MMP2, MS4A6A, MT1G, MYO15B, NOS1, PCOLCE2, PCSK1N, PGLYRP1, PIK3R5, PLEC, POMT1, PPM1H, SLC25A12, SMIM14, SPON2, STAB1, WFDC1
Column: mmc5.xlsx-Sheet1-Unnamed_23

Genes (32): APOE, BAIAP3, CCL7, CFAP144, CLEC3B, CYBA, FBLN1, FGF19, FOSB, GPC4, IGL, KHK, LILRB2, LRP1B, MPL, MPZL1, MT2A, NEFL, NGB, NPY2R, NUDT9, PRG2, PTPN13, RAC2, RCOR3, SLPI, SRSF10, TIMP2, TP53I11, TSPAN13, UGDH, VAV1
Column: mmc5.xlsx-Sheet1-Unnamed_24

Genes (31): ANOS1, ARPP21, CCL15, CD200, CRIP1, FABP1, FMOD, GJB2, HSP90AB1, KDM6B, KLF2, LIN7A, MGAM, MTTP, NFATC3, NKG7, PDXK, PID1, PRNP, PTGS1, PVALB, RAPGEF3, RNASE2, SPECC1, THBD, TPPP3, TRA, TSPAN6, TXNDC5, UBB, UGDH
Column: mmc5.xlsx-Sheet1-Unnamed_25

Genes (32): ALK, APOE, CCL23, COL5A3, CREB3L4, DACH1, FABP5, FN1, GPM6A, KRT20, KRTDAP, MARCKSL1, MARCO, MEF2C, MME, MSC, NFKB1, PCM1, PCOLCE2, PID1, PIK3IP1, PLAC8, PPARG, RRP12, SCG2, SH3TC1, SKAP2, TAC1, TMC3, UBE2L3, UNC5B, XDH
Column: mmc5.xlsx-Sheet1-Unnamed_26

Genes (31): ANXA10, ANXA3, BCL2A1, C1GALT1C1, CXCL10, DHCR24, ELL2, FADD, GPX3, HSPB1, HTRA3, KCNA5, KLF2, ME1, MICAL3, NKAIN4, PCNX1, PDE4B, PREP, PTRH2, PYGL, SIAH1, SIGLEC6, SIRPG, SLC29A3, SLC5A3, SRXN1, SULT1B1, TMEFF2, TMEM255B, YME1L1
Column: mmc5.xlsx-Sheet1-Unnamed_27

Genes (29): ALDH1A3, BST2, CDH10, CEBPB, CPLX2, CREB3L1, CSMD1, FBLN2, GP2, HSPD1, KCNH7, MCUB, MFAP3L, MS4A1, MS4A4A, MYO15B, PRICKLE2, PTX3, RAP1GAP, S100A12, SFRP2, SLC18A2, SLC7A10, SMPD3, SPARCL1, TIMM13, TMEM9, TNFAIP6, TREH
Column: mmc5.xlsx-Sheet1-Unnamed_28

Genes (31): AMN, CAMK4, CCDC28B, CSF2RB, CST3, DNAJA1, FSIP1, FST, GPX3, HSPD1, KRT19, LPGAT1, MINPP1, MSR1, NKX2-2, OSBPL10, PDLIM3, PHC3, PRR16, QSOX1, SEMA3C, SIGLEC5, SLC24A3, SLC26A6, SLC2A6, SMAD1, SMPD1, SOWAHC, SYNJ1, TMEM100, ZAP70
Column: mmc5.xlsx-Sheet1-Unnamed_29

Genes (30): CEBPB, DCC, DHRS1, DMKN, ENPEP, GADD45B, GPR149, GUCA2A, HSPA1A, KAZALD1, MARCKS, OLFM1, OSR1, PCOLCE2, PENK, PEX5L, PLCG2, PNOC, POLD1, POLR2J2, RPS21, RPS24, SFRP1, SLC22A4, SLC7A8, ST8SIA1, TAL1, TGIF1, TMEM132E, UGDH
Column: mmc5.xlsx-Sheet1-Unnamed_30

Genes (30): ANPEP, COL14A1, CYP2C9, F2R, FN1, GAS1, GFPT2, HSPA1B, HSPD1, ICAM1, KCNS3, LY6G6D, PLIN2, PLTP, PSPC1, PTGDS, QRSL1, RPS7, SCIN, SKAP1, SLC25A37, STK39, SYT17, SYT7, TANC1, THBS1, TPSAB1, UBD, UPK3B, VIM
Column: mmc5.xlsx-Sheet1-Unnamed_31

Genes (30): ACKR3, ADAMTS1, ALCAM, ALOX5, BAMBI, C4A, CALCRL, CD74, EPHX2, ERN2, GADD45B, GPC3, INMT, KLF4, MFGE8, PENK, PI16, RAI14, REPS1, RIMBP2, RPL30, RPS9, SCN3A, SLC7A9, STAC, TACSTD2, TECPR2, THADA, THBS4, TPSB2
Column: mmc5.xlsx-Sheet1-Unnamed_32

Genes (29): ADORA1, ANXA6, C4B, CREB5, CSRNP1, CYP2C9, DBNL, DCSTAMP, DMKN, FKBP11, HSPA1A, ID4, KLF4, LPL, OCM, PLA1A, PLSCR4, PLXDC1, POU2F3, RAB32, RPP38, SCARB2, SLC15A2, SPOCK1, TIPARP, TNFRSF10C, TOX, TPD52, VWA5A
Column: mmc5.xlsx-Sheet1-Unnamed_33

Genes (28): ANXA1, ANXA2, CAPN9, CAV1, CCL13, CLU, COL15A1, DNAJA1, EFEMP1, FNDC1, GNG13, GSN, HSPA1B, MAB21L2, MYADM, NXPH2, PTP4A1, RPRML, SCG3, SCG5, SLC2A2, SLC7A6, SPIB, SPOCK3, TKTL1, TSHR, TUBA1A, VASH1
Column: mmc5.xlsx-Sheet1-Unnamed_34

Genes (24): AOC1, BEX3, BMX, DBN1, EBF2, ENPP2, FBLN2, FRMD4B, GEM, GLRA3, GPX3, GSN, GSTA5, NTSR1, PIM1, SGMS1, SMAD6, SNRPN, STARD3NL, TCL1A, TMEM176B, UGDH, ZNF608, ZNF764
Column: mmc5.xlsx-Sheet1-Unnamed_35

Genes (24): CEACAM20, COL14A1, COLQ, ELN, ENPP2, FGF1, GRM7, HSP90AB1, INSM1, ITM2A, KCNG4, KCTD1, NCF4, PTPN18, RETSAT, SCN4B, SLC50A1, ST3GAL1, SULT1C2, TMEM176A, TNFRSF17, TNXB, TRIB1, TUBB4B
Column: mmc5.xlsx-Sheet1-Unnamed_36

Genes (21): ANXA1, ARF6, CYBA, CYGB, GNG4, GPNMB, HSPA1A, HTR3A, IGF2BP2, ITGB5, ITM2A, KLF4, LTC4S, NEBL, NR2F1, PLPP1, SDF2L1, SERPINE1, SMOC2, STX16, TREM2
Column: mmc5.xlsx-Sheet1-Unnamed_37

Genes (18): ABCB1, ACSL5, CA10, DENND2B, FNDC1, GNG8, GSN, HCN1, HGFAC, HSPA1B, HSPB8, IL6, INMT, LIMD2, PAX6, PLCL1, TIMM8A, TNFRSF11B
Column: mmc5.xlsx-Sheet1-Unnamed_38

Genes (16): ALAD, CDH13, CNOT6L, CYB5R3, DLGAP1, GALNT7, GREB1L, HSPB1, IFRD1, PEA15, PTGIR, SDSL, SEMA3C, TMPRSS2, TRAF3IP3, XPNPEP1
Column: mmc5.xlsx-Sheet1-Unnamed_39

Genes (16): CACNA2D1, CYB5B, EPB41L2, EZR, GEM, HPD, HSP90AB1, MEIS1, PAM, PLCXD3, PLXND1, SFRP4, TMEM176A, TMEM179, TXK, VNN1
Column: mmc5.xlsx-Sheet1-Unnamed_40

Genes (15): AQP1, CIBAR2, CKMT1A, CLDN15, CNDP2, CRHBP, ENO2, IFRD1, KCNG2, MMP15, PI16, SMPX, SOX2, TOX3, TTC39A
Column: mmc5.xlsx-Sheet1-Unnamed_41

Genes (14): CHST8, CKMT1B, FAR2, HGF, HTR3B, IGFBP5, ITPR2, LRTM1, LY6K, NOSTRIN, SLC39A2, STC1, TMED3, USP9Y
Column: mmc5.xlsx-Sheet1-Unnamed_42

Genes (12): ALDOB, CUX2, DOCK5, ENPP2, GDA, GFER, IL13RA1, ONECUT2, PDIA6, PTPRG, RIIAD1, SLC13A1
Column: mmc5.xlsx-Sheet1-Unnamed_43

Genes (10): ASPA, CKB, ETV1, KCNG1, KCNK12, OPRK1, RPH3A, SIGLEC8, UAP1, ZMAT3
Column: mmc5.xlsx-Sheet1-Unnamed_44

Genes (10): AHR, CASR, CDIPT, FFAR3, GCNT3, MAF, NFATC1, SCP2, UNC5D, VIP
Column: mmc5.xlsx-Sheet1-Unnamed_45

Genes (10): AOX1, BMPR1B, MAZ, MTF1, MYH14, PRAP1, RAC2, SCGN, SERPINE1, TNFAIP8
Column: mmc5.xlsx-Sheet1-Unnamed_46

Genes (8): CNTN6, DNAJC10, HMX2, NPC2, PDE1A, RELB, SGK1, TPD52L1
Column: mmc5.xlsx-Sheet1-Unnamed_47

Genes (8): ADAMTSL1, BPGM, ERGIC1, FRAS1, MIER3, PLXNA4, SMUG1, SNTB1
Column: mmc5.xlsx-Sheet1-Unnamed_48

Genes (8): CD9, CHD7, EPHB6, GFUS, HCN1, INPP5J, RALYL, SOX8
Column: mmc5.xlsx-Sheet1-Unnamed_49

Genes (8): CSMD3, GLCCI1, KCTD8, KDELR3, PTGS1, SAMD5, SYNGR3, TULP4
Column: mmc5.xlsx-Sheet1-Unnamed_50

Genes (8): ALDH2, FOXA3, GNG2, GRIA1, NCALD, NRP2, ONECUT2, TRPS1
Column: mmc5.xlsx-Sheet1-Unnamed_51

Genes (8): BNC2, DGKB, FOXL2, ISLR2, NR4A3, PIK3CG, TMEM151B, TPD52
Column: mmc5.xlsx-Sheet1-Unnamed_52

Genes (8): CD24, GFRA2, IRF6, KCND2, PENK, SCN2B, ST18, TMED9
Column: mmc5.xlsx-Sheet1-Unnamed_53

Genes (7): CSGALNACT1, DLGAP2, ETHE1, IRF2, LINGO2, SLC2A13, SPINK4
Column: mmc5.xlsx-Sheet1-Unnamed_54

Genes (7): AHNAK2, HTR4, IL20RA, INPP5D, KHDRBS3, NANS, ZNF48
Column: mmc5.xlsx-Sheet1-Unnamed_55

Genes (6): CMTM7, KCNIP1, KRT23, NFIB, RAMP3, SNN
Column: mmc5.xlsx-Sheet1-Unnamed_56

Genes (6): CRELD2, ETV1, GPRC5C, PRPH, SPIB, ZMAT4
Column: mmc5.xlsx-Sheet1-Unnamed_57

Genes (6): ARHGDIG, FOXP4, LFNG, PTPRZ1, REEP5, TM9SF3
Column: mmc5.xlsx-Sheet1-Unnamed_58

Genes (5): BMF, CSK, MAN1A1, SEMA3E, WARS1
Column: mmc5.xlsx-Sheet1-Unnamed_59

Paper: PMC8267496
